Paper: PMC12056499 (part 2 of 6)
Source: Rummagene, which extracts columns of genes from supplementary tables. Genes are given as human symbols even where the study used another organism, and not in the table's order.

Column: CTM2-15-e70326-s007.xlsx-M16_pre-STB-Unnamed_4
Genes (2110): AARS1, ABCA12, ABCA13, ABCA2, ABHD12B, ABHD5, ABTB2, ACAA2, ACAT2, ACOT11, ACOX2, ACP6, ACP7, ACSBG2, ACSL1, ACSL4, ACTA2, ACTN2, ACTN4, ACTR3B, ACTRT3, ACVRL1, ADAM12, ADAM19, ADAM22, ADAM8, ADAMTS1, ADAMTS12, ADAMTS19, ADAMTS2, ADAMTS20, ADAMTS3, ADAMTS4, ADAMTS6, ADAP1, ADCK2, ADCY1, ADCY2, ADCY9, ADGRE2, ADGRE5, ADGRG2, ADGRG5, ADIPOR1, ADM2, ADPRH, ADRA1D, ADRA2B, ADSS1, AEBP1, AEBP2, AFF1, AFMID, AGFG2, AGT, AHNAK2, AHR, AICDA, AIFM2, AIMP2, AK5, AKAP19, AKAP3, AKAP5, AKNA, AKNAD1, AKR1B1, AKR7A2, AKT1, ALDH1L2, ALDH3B1, ALDH8A1, ALDOA, ALG1, ALG12, ALG3, ALK, ALKBH3, ALKBH7, ALOX12B, ALOX5AP, ALOXE3, ALS2CL, AMER1, ANGPT4, ANK1, ANKDD1B, ANKHD1-EIF4EBP3, ANKRA2, ANKRD36B, ANKS6, ANO10, ANO2, ANO7, ANTKMT, ANXA4, ANXA5, AOC3, AOPEP, AP1G1, APC2, APCDD1, APLF, APOA1, APOA2, APOBR, APOC1, APOE, APOL2, APRT, AQP2, AQP7, ARCN1, ARFGAP3, ARG2, ARHGAP17, ARHGAP18, ARHGAP25, ARHGAP42, ARHGEF10, ARHGEF10L, ARHGEF17, ARHGEF19, ARHGEF37, ARID5B, ARL5A, ARL6IP1, ARMC5, ARSA, ARSD, ARSL, ARVCF, ASB13, ASB2, ASIC3, ASPNAT, ASPSCR1, ASTN2, ASXL3, ATAD3C, ATCAY, ATF3, ATG16L2, ATOH8, ATP1B1, ATP23, ATP2A3, ATP2B3, ATP2B4, ATP5MC1, ATP5MC2, ATP6V0C, ATP6V0D1, ATP6V0D2, ATXN1, ATXN2L, ATXN7, AUTS2, AVPI1, AXL, B2M, B3GNT4, B4GALT4, B4GALT6, BACE2, BACH2, BAIAP2, BAIAP3, BANK1, BATF3, BBOX1, BBS12, BBS2, BCAR1, BCAS1, BCKDK, BCL2, BCL3, BCL7C, BDH1, BDNF, BEAN1, BEST2, BGN, BHMT, BLACAT1, BLCAP, BLOC1S1, BMP2K, BMPER, BMPR1B, BNIPL, BOC, BOLA1, BOLL, BORCS5, BRAF, BRK1, BTBD19, BTG1, C10orf90, C11orf24, C11orf68, C12orf75, C13orf46, C14orf180, C16orf95, C17orf78, C19orf85, C1QTNF1, C1orf21, C1orf226, C20orf202, C20orf204, C3orf18, C3orf49, C5orf47, C5orf63, C7orf33, C8orf82, C9orf40, CACFD1, CACNB4, CALB1, CALB2, CALHM1, CALHM2, CALHM3, CALR, CAMK1G, CAMK2A, CAMK2N1, CAMKMT, CAND2, CAP2, CAPN14, CAPN6, CAPNS2, CARD19, CARD9, CARHSP1, CASKIN1, CASP7, CASTOR1, CASZ1, CATSPERB, CATSPERQ, CATSPERT, CBFA2T3, CBX4, CCDC102A, CCDC122, CCDC136, CCDC149, CCDC154, CCDC157, CCDC159, CCDC160, CCDC17, CCDC170, CCDC183, CCDC184, CCDC39, CCDC40, CCDC69, CCDC78, CCDC83, CCDC85B, CCER2, CCL22, CCL3, CCL3L3, CCNB1, CCSER1, CCT6B, CD200, CD226, CD2BP2, CD33, CD36, CD40, CD44, CD55, CD72, CD74, CD83, CD99L2, CDC37, CDCA7L, CDH18, CDH5, CDIP1, CDIPT, CDK2AP2, CDKN1B, CDKN2B, CDKN2C, CDT1, CELF3, CELF4, CENPI, CENPT, CENPU, CENPV, CENPX, CEP19, CERS3, CERS5, CES3, CES4A, CETP, CFAP119, CFAP20, CFAP20DC, CFAP210, CFAP263, CFAP300, CFAP43, CFAP45, CFAP57, CFAP68, CFAP90, CFAP91, CFAP92, CFAP96, CFAP97D1, CFB, CFTR, CGA, CGAS, CGB1, CGB2, CGB3, CGB5, CGB7, CGB8, CGREF1, CHAC1, CHCHD2, CHRM4, CHRNA5, CHRNE, CHST2, CHST3, CHST4, CHST6, CIAO3, CIAPIN1, CIMAP3, CKLF, CKMT1A, CKMT1B, CLBA1, CLCA1, CLCA2, CLCA4, CLCN2, CLCN7, CLDN20, CLDN23, CLDN3, CLDN6, CLEC11A, CLEC18A, CLEC1B, CLEC2L, CLGN, CLIC2, CLIC3, CLIP4, CLMB, CLTRN, CLU, CMC4, CMIP, CMKLR1, CMTM3, CMTM4, CNIH2, CNIH3, CNNM2, CNR1, CNTN2, COG4, COL16A1, COL18A1, COL1A2, COL21A1, COL23A1, COL27A1, COL3A1, COL6A3, COL9A1, COL9A3, COLGALT1, COMMD4, COMT, COPRS, COPZ1, COPZ2, COQ9, CORO6, COTL1, COX4I1, CPA4, CPA5, CPAMD8, CPE, CPLANE1, CPNE2, CPT1C, CPXM1, CPZ, CRABP2, CRACDL, CRACR2A, CRACR2B, CRAT, CREB3L2, CREB3L3, CREB5, CREBBP, CREG1, CREG2, CRELD2, CRH, CRIP1, CRIP2, CRIPT, CRIPTO, CRISPLD1, CRLS1, CRMP1, CROCC, CRYAB, CRYBA1, CRYBG1, CRYBG3, CSH1, CSH2, CSNK2A2, CSPG4, CSRP1, CST1, CT55, CTAG2, CTSE, CTSH, CTU1, CUL7, CUL9, CUTA, CUZD1, CX3CL1, CXCL12, CXCL16, CYBA, CYGB, CYP21A2, CYP27B1, CYP27C1, CYP4F22, CYP4V2, CYRIA, CYSLTR2, CYYR1, D2HGDH, DAAM2, DACH2, DACT2, DBNDD1, DCAF12, DCAF4L2, DCLK1, DCN, DCP1B, DCTN5, DCXR, DDIT4, DDN, DDX25, DDX28, DDX60L, DEF8, DEGS1, DEGS2, DEMA1, DENND10, DENND2A, DENND2B, DEPDC7, DEPTOR, DGKA, DGKQ, DGLUCY, DHCR7, DHRS11, DHRS12, DHRS3, DHX32, DHX38, DIO2, DIXDC1, DKK1, DLG4, DLL1, DLX6, DMC1, DMKN, DMTN, DNAH6, DNAH8, DNAH9, DNAJA2, DNAJA3, DNAJA4, DNAJB8, DNAJC3, DNAJC4, DNAJC5B, DNASE1L1, DNASE1L2, DNM1, DNM3, DOCK11, DOCK5, DOHH, DOK5, DOLK, DPEP2NB, DPF1, DPP7, DPPA5, DPY19L2, DPYSL3, DRC1, DRC4, DRP2, DSC1, DSE, DSEL, DSP, DTD2, DTNA, DTWD2, DUOX1, DUOXA1, DUSP2, DUSP3, DUSP9, DVL3, DYNC1LI2, DYNLL1, DYNLT2, DZIP3, E2F1, EARS2, ECHDC3, EDC4, EDEM1, EDF1, EDN1, EEF1A2, EEF1AKMT3, EEF1AKMT4, EEF2K, EEF2KMT, EEIG1, EFHB, EFHD1, EFNB1, EGFL6, EGFL7, EGLN3, EGR1, EGR3, EHD3, EHHADH, EID3, EIF2AK2, EIF2D, EIF3F, EIF4E1B, EIF4EBP1, ELF5, ELOB, ELOC, ELOF1, ELOVL7, EMB, EMC8, EME2, EML1, EML2, EMP3, ENHO, ENO3, EOGT, EPAS1, EPHA8, EPHB3, EPS8L1, ERAL1, ERBB2, ERC2, ERI2, ERICH3, ERN2, ERO1B, ERVV-1, ERVW-1, ESAM, ESRRG, ETV4, ETV5, EVC, EVPL, EXO1, EXOSC6, EXTL1, EYA4, EYS, F10, F12, F2, F8, FAAH2, FABP7, FADS3, FAM114A1, FAM120AOS, FAM13A, FAM149B1, FAM153A, FAM161A, FAM162B, FAM174B, FAM216A, FAM228B, FAM234A, FAM241A, FAM3A, FANCA, FANCE, FAP, FAR2, FAT2, FBLN5, FBP1, FBXL16, FBXL19, FBXL8, FBXO2, FBXO24, FBXO27, FBXO31, FBXO38, FBXO4, FBXO44, FBXO6, FCER2, FCGRT, FDX1, FERMT1, FERMT2, FGF17, FGF4, FGFRL1, FGL1, FH, FHL1, FIBCD1, FIZ1, FKBP10, FKBP2, FLRT3, FLT1, FMC1, FMN1, FMO4, FMOD, FN1, FNDC10, FNDC3A, FNDC7, FOSB, FOXA1, FOXN1, FOXP1, FPGS, FREM1, FRG2B, FRMPD1, FRY, FSBP, FSD1, FSTL3, FUT3, GAB1, GAB2, GABARAPL2, GABRG2, GABRG3, GAD1, GADD45A, GADD45B, GADD45GIP1, GAL, GAL3ST1, GALM, GALNS, GALNT16, GALR2, GAN, GAP43, GAREM2, GAST, GATM, GBA3, GBP1, GBP2, GBP4, GCM2, GCNA, GCNT1, GDA, GDF3, GDPD1, GET4, GFAP, GFER, GFI1B, GGACT, GH2, GHDC, GIMAP4, GINS2, GJA3, GLI1, GLI3, GLI4, GLIS2, GLUD2, GLYCTK, GNAI2, GNB2, GNE, GNG7, GOLGA6B, GOT2, GPAT2, GPC3, GPC4, GPM6B, GPR132, GPR146, GPR157, GPR20, GPR22, GPR63, GPR68, GPR78, GPT2, GPX1, GPX2, GPX4, GPX8, GRAMD1B, GRAMD2B, GRAP2, GRIA2, GRIN2D, GRIP2, GRM2, GRM4, GSAP, GSE1, GSPT1, GSTA2, GSTM1, GSTM2, GSTM5, GSTO2, GSTT2B, GTF2H3, GTF2H5, GTF2IRD1, GYG2, GYS1, H1-0, H1-2, H1-3, H2AC11, H2AC8, H2AJ, H2AX, H2BC11, H2BC12, H2BC21, H2BC8, H3-3A, H3-4, H3-7, H3C12, H3C2, H3C3, H3C4, H3C8, H3Y1, H4C11, H4C5, H4C8, H4C9, H6PD, HABP2, HACE1, HADH, HAGH, HAGHL, HAPLN3, HAPSTR1, HAS3, HBB, HBEGF, HDGFL3, HEATR3, HEATR4, HELZ2, HEPHL1, HERC3, HERPUD1, HES2, HESX1, HEY1, HEY2, HEYL, HHIPL1, HHLA1, HIGD1A, HIPK2, HIRIP3, HLA-B, HLA-DMA, HLA-DMB, HLA-DPB1, HLA-G, HMOX2, HOMER2, HOMER3, HOPX, HOXB9, HPCAL1, HPD, HPN, HPX, HS1BP3, HS3ST1, HSD11B2, HSD17B6, HSD17B8, HSD3B7, HSPA12A, HSPA5, HSPA6, HSPB1, HSPB7, HTRA3, HTRA4, HYAL3, HYKK, ICAM5, ID3, IDH2, IER5L, IFFO2, IFI27, IFI30, IFNK, IFNLR1, IFT140, IFT38, IFT70A, IGFBP4, IGSF5, IGSF8, IGSF9B, IKBIP, IL10RB, IL16, IL17B, IL17C, IL17RB, IL17RC, IL18BP, IL20RB, IL27, IL27RA, IL31RA, IL4R, IL7R, ILDR2, INAFM2, INCA1, ING1, INKA2, INO80E, INPP5D, INSIG1, INSL4, INTS5, IP6K3, IQCM, IQCN, IQSEC1, IRF1, IRF8, IRGC, IRS2, IRS4, IRX4, ISG15, ISG20, IST1, ISX, ISYNA1, ITFG1, ITGA1, ITGA2, ITGA2B, ITGA7, ITIH5, ITM2A, ITM2B, ITPRIPL2, IZUMO1R, JADE2, JAK2, JAM3, JPH1, JPT2, JUN, JUNB, KANK2, KARS1, KAT8, KAZN, KBTBD12, KCNA7, KCND2, KCNF1, KCNH2, KCNIP2, KCNK2, KCNQ1, KCP, KCTD11, KCTD17, KCTD18, KCTD5, KCTD7, KDELR1, KDSR, KGD4, KHDC3L, KHK, KHNYN, KICS2, KIF14, KIF21B, KIF26A, KIF2A, KIF3C, KIF7, KIT, KLB, KLF2, KLF9, KLHL14, KLHL15, KLHL22, KLHL26, KLHL31, KLHL9, KLLN, KRABD4, KRABD5, KRCC1, KREMEN1, KREMEN2, KRT222, KRT23, KRT7, KRT80, KRTCAP3, KSR2, KYAT3, L3MBTL1, LAGE3, LBH, LBP, LCMT1, LCN8, LDAF1, LDHD, LEKR1, LEMD1, LEPROT, LGALS13, LGALS14, LGI4, LGSN, LHB, LIF, LIMD1, LIMS2, LIN7B, LIPA, LIPF, LMAN1, LMBRD2, LOXHD1, LOXL1, LOXL3, LPAR1, LPAR3, LPCAT2, LRATD2, LRG1, LRGUK, LRP5, LRP8, LRRC15, LRRC23, LRRC3, LRRC39, LRRC46, LRRC56, LRRC63, LRRC7, LRRC8C, LRRC8E, LRRD1, LRRK2, LRRTM4, LTK, LURAP1, LUZP2, LY6D, LY6E, LY6G5B, LY6S, LYPD6, LYPD6B, LYRM9, LYSMD4, LZTS1, LZTS3, M1AP, MACROD1, MACROD2, MADCAM1, MAF, MAFB, MAGEA1, MAGEA10, MAGEA3, MAGEA4, MAGEA8, MAGEB16, MAGEB2, MAK, MAML2, MAN1A2, MAN1C1, MANF, MAOA, MAP10, MAP1LC3A, MAP1LC3B, MAP1LC3B2, MAP2K3, MAP2K6, MAP3K14, MAP3K21, MAP3K7CL, MAP7, MAPK12, MAPK4, MAPK8IP1, MARCHF1, MARVELD1, MARVELD3, MAST1, MATCAP1, MATN2, MATN3, MAZ, MBD3, MBOAT1, MBP, MC1R, MCEE, MCF2, MCM10, MCRIP2, MCTP2, MDFI, MDFIC, MEAK7, MEGF9, MEIOC, MEIS1, METTL22, METTL26, MFSD12, MGAM2, MGAT4C, MGRN1, MGST3, MICALL2, MICOS10, MILR1, MIMS2, MINDY1, MIOX, MISO1, MISP3, MLF1, MLF2, MLIP, MLLT1, MLYCD, MME, MMP11, MMP15, MMP16, MMP2, MMP24OS, MNMIP1, MOAP1, MOCOS, MORN1, MORN4, MPDU1, MPG, MPP2, MPP3, MPRIP, MPV17, MPZL3, MREG, MRGPRF, MRM1, MROH5, MROH6, MRPL43, MRPL55, MRPS17, MRPS33, MRPS34, MRPS6, MRTFA, MRTFB, MSRB1, MST1, MSX1, MT1X, MTA3, MTCL2, MTM1, MTMR4, MTSS1, MTSS2, MUC16, MUC2, MUC4, MUC6, MVD, MX1, MX2, MXD3, MYB, MYEOV, MYF6, MYL2, MYL4, MYL6, MYL9, MYLK2, MYLK3, MYLK4, MYO10, MYO7B, MYOM3, MYOZ3, MZT2B, NAA80, NAAA, NACAD, NADK2, NAE1, NAGLU, NANOG, NANP, NANS, NBL1, NBPF10, NBPF12, NCAM2, NCKAP1L, NCKAP5L, NCOA2, NCR3LG1, NCS1, NDRG4, NDUFA12, NDUFAB1, NDUFB10, NECTIN3, NEDD9, NEIL2, NEK1, NEK8, NEMP1, NEURL3, NFAT5, NFATC1, NFE2, NFILZ, NGEF, NGFR, NHERF2, NHLRC4, NIBAN1, NIM1K, NINJ1, NINJ2, NIPAL2, NIPSNAP3B, NKAIN3, NKX1-2, NKX6-1, NLRC5, NLRX1, NME3, NMNAT2, NMRAL1, NMRK1, NNT, NOL3, NOMO2, NOMO3, NOS1AP, NOSTRIN, NOTCH2NLA, NOTCH2NLC, NPEPL1, NPHP4, NPIPB13, NPNT, NPPC, NPRL3, NPTN, NPW, NR1H3, NR4A1, NR4A3, NRARP, NRG3, NRGN, NSMCE1, NSMCE4A, NT5C1A, NT5DC2, NT5M, NTF4, NTHL1, NUBP2, NUCB2, NUDT16L1, NUDT17, NUDT21, NUDT8, NUP210, NUP93, NUPR1, NXF3, NXPH3, OCRL, ODF2L, OGN, OPHN1, OPN5, OPTC, OPTN, OR2AG2, OR2F1, OR51B5, OR52E6, OR52E8, OR5AU1, OSCP1, OSTC, OTOG, OTOGL, OTUB2, OTUD1, OTUD3, OTUD6A, OXGR1, OXLD1, OXR1, P2RX3, P4HA1, P4HA2, PABIR1, PACS2, PAEP, PAG1, PAGE4, PAIP1, PAK3, PAPSS2, PARD6G, PARP12, PARP8, PARVB, PATZ1, PAX4, PAX9, PBLD, PBX1, PBX3, PC, PCBP3, PCDH11X, PCDH15, PCDH8, PCDHGC3, PCK2, PCLAF, PCSK4, PCYOX1L, PDCD4, PDE1C, PDE2A, PDE4A, PDE4C, PDE5A, PDE6G, PDE6H, PDE7B, PDGFD, PDIA3, PDIA4, PDIA6, PDK3, PDK4, PDLIM2, PDPK1, PDPN, PDXP, PEBP1, PEF1, PEG10, PELI3, PERP, PEX11B, PEX6, PGAP3, PGP, PGR, PHAF1, PHETA2, PHKB, PHKG2, PHLDA2, PHLDB2, PHLPP1, PHRF1, PHYH, PHYHD1, PIERCE2, PIEZO1, PIGF, PIGQ, PIGV, PIK3AP1, PILRA, PIM3, PIP5K1B, PIP5KL1, PIPOX, PITX1, PITX2, PITX3, PKD1, PKD1L3, PKIB, PLA2G12A, PLA2G2A, PLA2G2E, PLA2G2F, PLA2R1, PLAU, PLAUR, PLB1, PLCD1, PLD4, PLD5, PLEK, PLEKHA2, PLEKHG4, PLEKHG6, PLEKHN1, PLIN4, PLIN5, PLP1, PLPP1, PM20D2, PMAIP1, PML, PMM1, PMS2, PNPLA1, PNPLA2, PODXL, POF1B, POGLUT2, POLE4, POLG2, POPDC2, POPDC3, POR, POTEE, POU2AF1, POU6F1, PPARA, PPIB, PPIL6, PPM1D, PPM1M, PPM1N, PPP1R12A, PPP1R26, PPP1R3B, PPP1R3G, PPP4C, PPP4R4, PRAMEF12, PRCD, PRCP, PRDM1, PRDM16, PRDM5, PRDM6, PRELP, PREP, PREX1, PRKAG2, PRKCZ, PRMT2, PRMT7, PROCA1, PROM2, PROX1, PRR15L, PRR16, PRR23E, PRR5L, PRRG4, PRRT2, PRSS35, PRUNE2, PSG1, PSG11, PSG3, PSG6, PSG7, PSG8, PSG9, PSKH1, PSMC3IP, PSMD7, PSMD9, PSME3IP1, PSTPIP1, PTDSS1, PTER, PTGDR2, PTGDS, PTGER3, PTGER4, PTGR2, PTMS, PTPRB, PTPRD, PTPRQ, PTPRR, PTX4, PWWP2A, PXDC1, PXMP4, PYCR1, PYCR3, PYY, QPCTL, QPRT, QTGAL, RAB13, RAB23, RAB40B, RAB40C, RAB44, RAB5B, RAB5IF, RAB8B, RAB9A, RAB9B, RABAC1, RABGAP1L, RABL2A, RAD9A, RADX, RAP1GAP, RAPGEF3, RAPGEF5, RAPH1, RASA1, RASD1, RASD2, RASL11A, RASSF3, RASSF9, RBBP7, RBL2, RBM24, RBMS1, RBP3, RCAN1, RCBTB2, RCCD1, REEP6, RELT, RERG, REXO5, RFXAP, RGL4, RGS1, RGS6, RGS8, RHBDF1, RHOJ, RHOXF1, RHPN1, RIBC2, RIPOR3, RIPPLY3, RLBP1, RMI2, RNASEH2A, RND3, RNF128, RNF144A, RNF157, RNF166, RNF39, RNFT2, ROPN1B, RORA, RORC, RPL13, RPS6KL1, RRAGD, RREB1, RSL1D1, RSPH1, RTBDN, RTEL1, RTKN2, RTL5, RTL9, RUNDC3A, RUSC1, RXYLT1, RYR1, S100A7, S100A9, SAA2, SACK1F, SALL3, SAMD10, SAMD4A, SAMHD1, SAP18, SAR1B, SARM1, SAT1, SAXO2, SBSN, SCARA3, SCD, SCYL2, SDCCAG8, SDF2L1, SDR16C5, SEC11C, SEC14L4, SEC31A, SELENOK, SEMA3A, SEMA3G, SEMA5A, SEMA6C, SEPTIN11, SEPTIN14, SEPTIN3, SERINC1, SERP1, SERPINB2, SERPINB5, SERPINB7, SERPINC1, SERPIND1, SERPINF1, SERPING1, SERTAD1, SESTD1, SETD1A, SEZ6L2, SFMBT2, SFRP1, SFRP2, SFXN3, SGF29, SGMS2, SH2D2A, SH2D3A, SH2D3C, SH2D4B, SH3BGRL, SH3D19, SH3TC2, SHC4, SHISA2, SHISA4, SHROOM1, SIAH1, SIGLEC5, SIGMAR1, SIMC1, SIPA1L2, SIRPB2, SIVA1, SIX5, SKP2, SLA, SLC10A3, SLC12A8, SLC13A3, SLC14A1, SLC15A5, SLC16A13, SLC17A2, SLC17A9, SLC18B1, SLC1A3, SLC22A31, SLC24A2, SLC25A19, SLC25A28, SLC25A42, SLC25A43, SLC25A45, SLC25A48, SLC27A6, SLC28A2, SLC29A4, SLC30A1, SLC36A4, SLC38A11, SLC38A3, SLC38A9, SLC41A1, SLC41A2, SLC43A1, SLC43A2, SLC45A1, SLC49A3, SLC49A4, SLC4A3, SLC5A3, SLC67A1, SLC6A15, SLC6A2, SLC7A1, SLC7A6, SLC9A1, SLC9A3, SLC9A5, SLC9B2, SLCO1A2, SLCO4A1, SLFN12, SLIT1, SLIT2, SLITRK4, SMAD6, SMARCA1, SMCO3, SMDT1, SMG1, SMIM14, SMIM38, SMIM43, SMIM47, SMIM5, SMIM8, SMOC2, SMPD3, SNAP25, SNAP91, SNN, SNPH, SNTB1, SNX12, SNX31, SNX32, SNX7, SOCS1, SOCS5, SORBS1, SORBS2, SORL1, SOWAHD, SOX8, SP110, SPAG16, SPARCL1, SPATA31A1, SPATA31A6, SPATA33, SPATA4, SPCS2, SPCS3, SPDYC, SPG11, SPIB, SPICE1, SPIN2B, SPINDOC, SPIRE2, SPNS1, SPOCK2, SPON1, SPP1, SPRR2D, SPRY1, SPTLC2, SRBD1, SRCAP, SREK1, SRGAP3, SRPRB, SRR, SRSF4, SSBP2, SSPN, SSR1, SSR3, SSR4, ST6GALNAC4, STAB1, STAG2, STAP2, STARD10, STAT6, STEAP1, STK36, STMN3, STOML1, STOML3, STRA8, STRIP2, STUB1, STX17, STXBP5L, SUGCT, SULT1A1, SULT1A2, SULT1C4, SULT1E1, SUPT3H, SUSD3, SYCP2L, SYDE1, SYNE4, SYNGR3, SYNPO2, SYT14, SYT2, SYT4, SYTL2, SYTL4, SYVN1, TACR3, TADA1, TAF11L11, TAF11L12, TAF11L13, TAF5L, TAFA1, TAFA4, TAMALIN, TANGO6, TAP1, TAP2, TAS1R1, TBC1D3B, TBC1D3E, TBC1D3F, TBC1D3I, TBL3, TBX1, TBX20, TBXA2R, TCF24, TCF25, TCP11L1, TCTN1, TDRD12, TDRD9, TEDC2, TEF, TELO2, TENM4, TENT4B, TERT, TESMIN, TEX13D, TEX14, TEX264, TFAP2B, TFF1, TFPI2, TGFA, TGIF1, THAP10, THAP5, THEM5, THEM6, THNSL2, THRB, THRSP, THSD1, THSD7A, THY1, TICAM1, TIGD2, TIGD5, TIMCC, TK1, TLCD1, TLCD2, TLE2, TLE5, TLE6, TLL2, TLR5, TM4SF1, TMC6, TMCO1, TMCO4, TMEFF2, TMEM106B, TMEM121, TMEM121B, TMEM132B, TMEM141, TMEM150C, TMEM179, TMEM18, TMEM184A, TMEM198, TMEM204, TMEM208, TMEM214, TMEM218, TMEM231, TMEM243, TMEM276, TMEM35B, TMEM39A, TMEM40, TMEM45A, TMEM52, TMEM74, TMEM8B, TMEM92, TMOD1, TMPRSS11F, TMPRSS12, TMT1A, TNF, TNFRSF12A, TNFRSF1B, TNFRSF21, TNFRSF8, TNFSF4, TNIP2, TNK1, TNNT1, TNXB, TOP1, TOP6BL, TP53AIP1, TP53I11, TPD52, TPK1, TPPP3, TPRG1, TRAK1, TRAM1L1, TRAPPC2L, TRAPPC6A, TRHDE, TRIB1, TRIB2, TRIM23, TRIM25, TRIM36, TRIM38, TRIM46, TRIM47, TRIM55, TRIM58, TRIM66, TRIM8, TRIM9, TRMT5, TRO, TRPC1, TRPC5, TRPC7, TRPM5, TRPM6, TRPV4, TSACC, TSC2, TSPAN12, TSPAN17, TSPAN31, TSPAN7, TSPEAR, TSPOAP1, TSPY1, TSPY2, TSSK4, TST, TSTD1, TTC13, TTC7A, TTLL1, TTR, TTYH2, TTYH3, TUBA3D, TUBA4A, TUBA8, TUBB1, TUBB3, TUFM, TULP1, TUSC3, TVP23A, TVP23C, TXNIP, TYRP1, UAP1, UAP1L1, UBALD1, UBE2A, UBE2I, UBE2QL1, UBE2T, UBIAD1, UBTD2, UCHL1, UGT3A1, ULBP1, UNC13D, UNC5C, UNC5CL, UNC79, UNC93B1, UNKL, UPK2, UQCC4, UQCRC2, USH1C, USHBP1, USP10, USP44, UTS2, VAMP1, VAMP5, VASN, VCAN, VCL, VEGFB, VGLL1, VGLL3, VILL, VIPAS39, VKORC1L1, VPS35, VPS35L, VRTN, VSIR, VSNL1, VWA5A, WDFY1, WDR19, WDR27, WDR31, WDR47, WDR54, WDR59, WDR64, WDR76, WDR90, WEE1, WHRN, WNT1, WNT2B, WNT3A, WWOX, XAGE3, XRCC2, XYLT1, YIPF4, YY2, ZBTB20, ZBTB41, ZBTB42, ZBTB8B, ZCCHC14, ZCCHC2, ZDHHC1, ZDHHC23, ZDHHC8, ZFP2, ZFP41, ZHX3, ZIC3, ZNF10, ZNF140, ZNF154, ZNF155, ZNF182, ZNF185, ZNF213, ZNF223, ZNF229, ZNF26, ZNF275, ZNF319, ZNF34, ZNF358, ZNF365, ZNF366, ZNF382, ZNF423, ZNF425, ZNF462, ZNF485, ZNF487, ZNF501, ZNF512, ZNF512B, ZNF521, ZNF524, ZNF527, ZNF544, ZNF550, ZNF571, ZNF573, ZNF582, ZNF583, ZNF607, ZNF629, ZNF646, ZNF652, ZNF704, ZNF716, ZNF717, ZNF726, ZNF727, ZNF738, ZNF768, ZNF775, ZNF783, ZNF804A, ZNF85, ZNF862, ZNF98, ZNRF1, ZRANB1, ZSCAN10, ZSWIM9

Column: CTM2-15-e70326-s007.xlsx-M22_CTB-Unnamed_4
Genes (1110): A4GALT, AAAS, AADACL3, AARS1, ABCA13, ABCG4, ABHD12, ACADM, ACCS, ACE2, ACKR3, ACO2, ACSL6, ACSS3, ACVRL1, ADA2, ADAM12, ADAM15, ADAMTS16, ADAMTS7, ADSL, AFDN, AGT, AGTRAP, AIG1, AIMP2, AJAP1, AK4, AKAP3, AKIP1, AKNAD1, AKT1S1, ALDH7A1, ALG12, ALG8, ALKBH6, ALKBH7, ALOX15, AMBN, AMDHD2, AMN1, AMPD1, AMZ2, ANAPC11, ANAPC15, ANGPT2, ANGPTL1, ANKDD1B, ANKHD1-EIF4EBP3, ANKRD52, ANOS1, ANTXR1, AP1B1, AP3D1, APOBEC3F, APOBEC3G, APOE, AQP7, ARHGAP40, ARHGEF11, ARL2, ARMCX4, ARSA, ARSF, ARSL, ASAH1, ASCC3, ATAD3A, ATF4, ATP1A3, ATP5F1B, ATP5F1D, ATP5MC1, ATP5ME, ATP5PD, ATP6V1E1, ATPSCKMT, ATRAID, ATXN10, AURKA, AUTS2, B4GALNT4, B4GALT2, B4GAT1, BAALC, BAG1, BANF1, BATF3, BCL2L13, BCR, BHLHA15, BHLHE41, BID, BIN1, BMP7, BOLA1, BOLA3, BPHL, BPNT2, BRD10, BTBD2, BTLA, C14orf180, C15orf40, C16orf86, C17orf100, C18orf32, C19orf38, C19orf73, C19orf85, C1orf159, C22orf39, C6orf163, CALB1, CALB2, CAMK1D, CAMKV, CAND2, CAPS, CAPS2, CARD11, CARM1, CASKIN1, CASP4, CBR4, CBS, CBY1, CCDC106, CCDC117, CCDC125, CCDC146, CCDC159, CCDC163, CCDC167, CCDC171, CCDC191, CCDC40, CCDC70, CCDC71, CCDC73, CCDC8, CCDC80, CCDC85B, CCNE1, CCZ1B, CD101, CD83, CDC20, CDC42EP1, CDC45, CDH3, CDK4, CDKAL1, CDKL3, CDKN3, CDX2, CELSR1, CENPH, CEP20, CERK, CETN3, CETP, CFAP418, CFAP44, CFAP58, CFD, CGB3, CHCHD10, CHCHD4, CHD3, CHD9, CHEK2, CHLSN, CHMP4A, CHP2, CHRM3, CHST11, CHST12, CHST4, CHST6, CHTF8, CIB2, CITED2, CKLF, CLDN10, CLN3, CLYBL, CNDP2, CNKSR2, CNN1, CNN3, CNNM1, CNOT11, CNTNAP2, COL17A1, COL1A2, COL26A1, COL27A1, COL3A1, COL4A2, COL5A1, COL6A1, COL9A2, COMMD4, COMMD7, COMT, COPS7A, COPZ1, CORO1A, CORO2A, COX17, COX20, COX5A, CPLX2, CRABP2, CREB3L3, CREBBP, CRELD2, CRIPTO, CRYBA1, CRYZ, CRYZL1, CSE1L, CST7, CSTB, CTSF, CTSO, CUEDC2, CUL9, CX3CR1, CXCL12, CXCL14, CXXC5, CYB5R3, CYP2F1, CYP2R1, CYP51A1, DACH1, DCAF4L1, DCAF4L2, DCTN3, DCTPP1, DCX, DCXR, DDX19B, DDX25, DDX3Y, DEMA1, DENND6B, DESI1, DGCR2, DGCR6, DGCR6L, DHCR24, DHX32, DIO2, DMC1, DMKN, DMTN, DNAI1, DNAI4, DNAJB7, DNAJC18, DNAJC4, DNAL4, DNMT3B, DNPH1, DOC2B, DPEP1, DPEP3, DPH5, DPH6, DPPA4, DPPA5, DRAM1, DRAM2, DRC7, DRG1, DSCC1, DSG1, DSN1, DUSP5, DVL1, DYNC2H1, DYNC2LI1, DZANK1, DZIP1L, ECI2, EEF1AKMT2, EFHB, EFHD2, EFNB3, EID2B, EIF1AY, EIF2B3, EIF2B5, EIF3D, EIF3L, EIF4EBP1, EIF5A, EIF5AL1, ELAVL2, ELF5, ELP4, EMC6, EML5, ENOPH1, ENOX1, ENPP5, EP300, EPHX3, EPM2A, EPN2, ERG28, ERVV-2, ESD, ETFB, ETS1, ETV4, EXOSC5, EYA2, EYA4, EYS, FAH, FAM209B, FAM20A, FAM227A, FAM81A, FANCD2, FAP, FASLG, FASN, FBLN1, FBXL16, FBXL17, FBXL19, FBXL7, FBXO48, FBXO7, FGFR4, FIBP, FIS1, FJX1, FKBP10, FKBP11, FKBP1A, FKBP1C, FLG, FLOT1, FLT4, FLYWCH1, FN3K, FOLH1, FOXO1, FOXRED2, FRZB, FTCDNL1, FTH1, FUT9, GABRB2, GALR2, GAS6, GATB, GATD3, GCAT, GCOM1, GDPGP1, GEMIN6, GET1, GGT5, GIMAP4, GJC1, GLB1L2, GLRA3, GLRX2, GLT1D1, GMNC, GMNN, GMPPA, GNAI1, GNAO1, GNPDA1, GNPTAB, GPR108, GPR4, GPR75, GPR85, GPX2, GRAMD4, GREB1, GRHPR, GRK3, GRM3, GRTP1, GSTA4, GTF2F2, GTF2I, GTF3A, GTSE1, GTSF1, GUCA1A, H1-1, H1-3, H1-4, H2BC15, H3-4, H3-7, H3C2, H4C3, HABP2, HADH, HAL, HAPLN3, HAS2, HCFC1R1, HDAC11, HDHD5, HEBP2, HHLA1, HIF3A, HIKESHI, HLA-B, HLA-C, HMG20B, HNMT, HNRNPDL, HSCB, HSD11B1L, HSD17B8, HSD3B7, HSPA12B, HSPB1, HSPBAP1, HTR2C, HTRA2, HYAL1, IDH1, IDH3A, IFI27L1, IFNGR1, IFT25, IFT43, IL16, IMPA2, IMPACT, INSYN2A, INTS13, IQCK, IRF2BP2, IRX4, ISOC2, ISX, ITGA2, ITPA, JAM2, JAML, KAT2A, KATNB1, KBTBD3, KCNAB2, KCNG1, KCNJ15, KCNQ5, KCTD17, KDELR3, KDM1A, KDM5D, KHDC3L, KIF17, KIF21B, KIF7, KLF17, KLHDC9, KLRG1, KMT2D, KNSTRN, KRT17, KRT86, KRT9, L1TD1, LAMTOR2, LAMTOR4, LAT2, LCA5L, LEP, LGALS1, LHFPL5, LMF2, LMLN, LMNB1, LOXL4, LRP2BP, LRRC20, LRRC34, LRRC39, LRRC61, LRRIQ1, LRSAM1, LSM10, LSM2, LSM3, LSM4, LTBP1, LYPLAL1, LYRM9, LZIC, LZTR1, MAGEA11, MAGEA9B, MALSU1, MAP2K6, MAP4K1, MAPK8, MAPK8IP2, MBNL3, MCAT, MCM5, MDH1, ME2, MED15, MEIS1, MESD, METTL21C, METTL2A, MEX3A, MFF, MGAT3, MGST2, MICA, MICALL1, MIEF1, MINDY1, MIPEP, MIX23, MMP16, MOCOS, MOSMO, MOSPD3, MPP3, MPST, MPV17, MPV17L, MPV17L2, MRAP2, MRPL1, MRPL18, MRPL2, MRPL24, MRPL33, MRPL34, MRPL39, MRPL40, MRPL41, MRPL43, MRPL45, MRPL46, MRPL52, MRPL58, MRPS18B, MRPS28, MRPS31, MRPS33, MS4A15, MSMO1, MT-CO2, MT-ND3, MTCH1, MTDH, MTFP1, MTG1, MTHFD1L, MTMR11, MTNR1A, MTR, MUC4, MVB12A, MVD, MX1, MXRA8, MYBL1, MYBL2, MYBPHL, MYCBPAP, MYL6B, MYO7A, MZT1, N4BP2L1, NAA38, NAGK, NAGLU, NANOG, NAXE, NBEA, NBPF11, NBPF20, NBPF8, NCAN, NCAPG, NCAPH, NCF4, NCMAP, NCOR2, NDUFA13, NDUFA6, NDUFB2, NDUFB3, NDUFB5, NDUFB7, NDUFB8, NDUFS2, NDUFS3, NDUFS5, NDUFV3, NECTIN1, NEFM, NEGR1, NEK11, NEMP2, NF1, NLRC3, NLRP7, NMRAL1, NMRK2, NODAL, NOL12, NOMO3, NOP53, NOS3, NPAS1, NPAS2, NPC1L1, NPHP1, NPIPA5, NPNT, NR3C2, NR4A3, NRBP2, NT5E, NTHL1, NTPCR, NUBP2, NUDCD1, NUDCD2, NUDT1, NUDT2, NUDT7, NUP37, NUP50, NYNRIN, NYX, OAZ3, OC90, ODAPH, ODC1, OGN, OPRL1, OR10A6, OR10D3, OR2W3, OR3A3, OR5H1, OR8D1, OR8D2, OST4, OXA1L, P2RX7, PAK4, PAN2, PARP16, PARP3, PARP4, PARVB, PATZ1, PAX5, PCBP3, PCNX3, PCSK9, PCYOX1L, PCYT2, PDE11A, PDE2A, PDF, PDGFB, PDIK1L, PDPN, PEF1, PER1, PER3, PES1, PEX3, PGLS, PGPEP1L, PHACTR1, PHB2, PHF5A, PHF7, PHGDH, PI15, PICK1, PIGC, PIM3, PINX1, PITPNB, PIWIL3, PLA2G6, PLAGL1, PLCG2, PLP1, PLSCR2, PLTP, PMM1, PMS2, PNPO, POLD2, POLDIP3, POLR2F, POLR3G, POLR3H, POM121L2, POP7, POSTN, POU2F2, PPARA, PPARD, PPDPF, PPIL2, PPM1F, PPP1R10, PPP4C, PPP4R3C, PPP4R4, PRAME, PRAMEF12, PRDX3, PRDX5, PRG4, PRKDC, PROCA1, PRODH, PROKR1, PRORP, PRPF19, PRR12, PRR14L, PRR23E, PRR36, PRRT1, PRSS12, PRSS21, PRTFDC1, PRX, PSKH1, PSMA8, PSME3IP1, PSMG3, PSMG4, PTGDR2, PTP4A3, PTPRZ1, PTTG1, PUS1, PWWP2A, PXDN, PYCR1, QPCT, R3HDM4, RAB26, RAB39A, RAB3A, RAB3D, RAB40B, RAC1, RAC2, RAC3, RACGAP1, RAD51C, RAD9B, RAI14, RANBP1, RANGAP1, RAP1GAP, RAP1GAP2, RAPGEF3, RASGRP2, RBFOX2, RBMXL1, RBMY1A1, RBMY1D, RBX1, RDM1, REPS1, RFT1, RGS10, RGS16, RGS17, RGS9, RHOH, RHOXF2, RIMS3, RMDN1, RNASET2, RNF141, RNF144A, RNF144B, RNF183, RNF185, RNF222, RNPC3, ROR2, RPGRIP1, RPIA, RPL17, RPL22L1, RPL26L1, RPLP0, RPS12, RPS19BP1, RPS26, RPS4Y1, RRH, RRP36, RRP7A, RSPO4, RTCB, RTL6, RUMY3, RWDD1, S100A13, SACK1F, SALL2, SAMD1, SAMD12, SAMM50, SATB1, SBF1, SBK1, SCAMP4, SCAMP5, SCEL, SCHIP1, SCN11A, SCN5A, SCO2, SCRN1, SDF2L1, SDF4, SEC61B, SELENOM, SEPTIN1, SEPTIN9, SERP2, SERPING1, SERTAD3, SF3A1, SF3B6, SFXN4, SGSM3, SH2B3, SH2D4A, SH3BP1, SHROOM1, SIGLEC14, SIGLEC5, SLC12A5, SLC16A2, SLC16A6, SLC16A9, SLC18B1, SLC22A31, SLC25A1, SLC25A12, SLC25A17, SLC26A7, SLC2A14, SLC30A2, SLC33A2, SLC35B3, SLC35B4, SLC37A4, SLC44A3, SLC4A4, SLC4A5, SLC50A1, SLC68A1, SLC6A12, SLC6A4, SLC7A3, SLFN5, SLFNL1, SLIRP, SMARCB1, SMARCD1, SMARCE1, SMIM14, SMIM43, SMIM8, SMN2, SMTN, SMTNL2, SNRPD3, SNU13, SNX18, SORBS3, SOX7, SPACA6, SPAG17, SPAG7, SPATA31C2, SPEF2, SPHKAP, SPMAP2L, SPP1, SPRY1, SREBF2, SRGAP3, SRM, SRRM2, SSBP3, SSNA1, SSR2, ST13, ST6GALNAC3, ST6GALNAC6, STAR, STK32B, STOX1, STX10, SUMF2, SYT14, SYT3, TAB1, TAF11L11, TAF1B, TAF1L, TAF5, TAS2R14, TBC1D1, TCEAL8, TCF7, TCFL5, TCP1, TECTB, TEFM, TERF1, TESMIN, TEX12, TFF1, TFIP11, TGM2, THAP7, THBS4, THEMIS2, THNSL1, THOC5, THOC7, THPO, THSD1, TIAM2, TIGD1, TIGD3, TIMM21, TIMMDC1, TIPIN, TLN1, TMA7, TMED10, TMEM132B, TMEM141, TMEM150C, TMEM160, TMEM191C, TMEM31, TMEM72, TMEM9, TMEM91, TMPRSS3, TMPRSS4, TMT1A, TMUB1, TNFRSF8, TNFSF9, TNRC6B, TOM1, TOMM22, TOMM40, TOMM7, TOPORS, TOR3A, TPCN1, TPD52L1, TPH1, TPR, TRABD, TRAM1L1, TRAPPC4, TRAPPC5, TRAPPC6A, TRIM17, TRIM71, TRIOBP, TRIP6, TRMT112, TRMT2A, TRMU, TRPM1, TSACC, TSEN34, TSPAN13, TSPAN15, TSPAN18, TSPAN2, TSPAN8, TSPO, TSPY1, TTC13, TTC23, TTC23L, TTC5, TTI1, TTLL12, TUBB2B, TXN2, UBAP1L, UBE2L3, UBE2T, UCK1, UCP2, UFD1, UFL1, UGT8, UNC13C, UNC93B1, UPF3A, UQCR10, UQCRH, UROD, UROS, USP44, USP9Y, UTY, VAMP2, VARS1, VASH2, VENTX, VMAC, VPS25, VSNL1, WARS1, WDR18, WDR81, WIPF3, WNK1, WNT16, WNT5A, WNT7A, XAB2, XAGE2, XBP1, XKR8, XPNPEP3, XRCC4, XRCC6, XRRA1, XTBD1, XYLB, XYLT2, YBEY, YDJC, YIF1B, YIPF1, YME1L1, YWHAH, ZBED8, ZCWPW1, ZDHHC12, ZDHHC19, ZDHHC8, ZFY, ZMYM4, ZNF132, ZNF169, ZNF185, ZNF233, ZNF311, ZNF385A, ZNF385B, ZNF397, ZNF44, ZNF444, ZNF483, ZNF502, ZNF518A, ZNF546, ZNF554, ZNF555, ZNF629, ZNF630, ZNF668, ZNF671, ZNF691, ZNF70, ZNF799, ZNF853, ZNF865, ZNRD2, ZSCAN10, ZSCAN23, ZSCAN31, ZSWIM7, ZXDC
